Paper: PMC8275104
Source: Rummagene, which extracts columns of genes from supplementary tables. Genes are given as human symbols even where the study used another organism, and not in the table's order.

Column: ijgm-14-3163.nxml--Symbol
Caption: and FOS participate in the MAPK pathway based on the enrichment analysis of KEGG (**Table 4**)  Hub Genes Participate in the MAPK Pathway Based on the KEGG Pathway Enrichment AnalysisJUNIGF1FOSKDRMETDDIT3RAC3FLT3LG
Genes (8): DDIT3, FLT3LG, FOS, IGF1, JUN, KDR, MET, RAC3
